Source: Rummagene, which extracts columns of genes from supplementary tables. Genes are given as human symbols even where the study used another organism, and not in the table's order.

Genes (8): RPS21, RPS23, RPS24, RPS25, RPS26, RPS27, RPS28, RPS29
Column: pone.0204062.s003.docx-0-Code
Caption: Middle stage of the Tagar culture [4], for a total of 16 mtDNA samples (**S3 File**)  Previously published data on mtDNA structure from Tagar specimens.(DOCX)  Click here for additional data file

Paper: PMC6147448
